Gene lists read by software from the paper's tables and supplementary files (Rummagene). Names were converted to human gene symbols, whatever the organism studied; row order is not kept.

Genes (11): CASP1 CCL5 CCL7 IKBKB IL6 IRF2 NFKB1 RELA RIPK2 TRAF6 TXNIP
Column: fnagi-11-00342.nxml--Genes
Caption: and out of 84 synaptic plasticity genes we analyzed, 15 genes were significantly up-regulated (**Table 3**)  Human synaptic plasticity genes expression in mithramycin A-treated SH-APP cellsARCCDH2CEBPDEGR2FOSGRIN2CJUNBKLF10NGFNGFRNOS1PIM1RGS2TIMP1TNF

Genes (15): ARC CDH2 CEBPD EGR2 FOS GRIN2C JUNB KLF10 NGF NGFR NOS1 PIM1 RGS2 TIMP1 TNF
Column: fnagi-11-00342.nxml--Synaptic_plasticity_genes

Paper: PMC6974446
